Paper: PMC4191387
Source: Rummagene, which extracts columns of genes from supplementary tables. Genes are given as human symbols even where the study used another organism, and not in the table's order.

Column: gku772.pdf-11-Gene
Genes (13): TP53, KRAS, PTEN, IDH2, CTNNB1, ATM, SF3B1, BRCA2, PTPN11, DNMT3A, SMAD4, EP300, NRAS
